Source: Rummagene, which extracts columns of genes from supplementary tables. Genes are given as human symbols even where the study used another organism, and not in the table's order.

Genes (430): A2M, AADAT, ABCB4, ABLIM2, ACE, ADAMTS1, ADAMTS12, ADAMTS17, ADAMTS6, ADARB2, ADCY9, AFAP1L2, AFF3, AGFG2, AGPAT4, AKAP12, AKR1B1, AKR1C3, ALDH8A1, AMIGO2, ANGPT2, APBB1, APCDD1, ARHGEF3, ARK2C, ARL15, ARMC12, ASAP3, ASCL2, ASTN1, ATP1B1, ATP6V0E2, ATP7B, ATXN1, AUTS2, B4GALNT4, BCAR3, BCL9, BDKRB2, BMF, BMP2, BMP2K, BMPR1B, BOC, BRAT1, BTBD6, BTNL3, BTNL9, C14orf132, C18orf63, C1orf226, C21orf91, C5, CA7, CABLES1, CACNA2D3, CAMK2D, CAP2, CAPSL, CASP10, CCDC141, CCDC171, CCL2, CD1A, CD1C, CD34, CD80, CD9, CDH13, CDK14, CECR2, CELSR1, CEP85L, CHD7, CHL1, CHRDL1, CHRNA5, CHRNB4, CHST15, CLEC4M, CMTM2, CMTM7, CNKSR2, CNN2, COBL, COL24A1, COL4A2, COLEC12, CORO2A, CORO6, CPED1, CPM, CPN2, CPXM1, CRMP1, CUEDC1, CUX2, CXXC5, CYTH4, CYYR1, DAGLB, DAPK1, DCHS2, DCT, DIO2, DIRAS1, DIRAS3, DKK1, DLGAP2, DLGAP3, DMPK, DNAH6, DNAH7, DOCK1, DOCK9, DOK1, DRAXIN, DUSP5, DYDC2, DYSF, EFCC1, EHD2, ELFN1, ELFN2, ELOVL2, EPB41L5, EPHA7, ESAM, ETV5, EVA1C, EVC, EVC2, EZH2, F13A1, F2R, FAM110C, FAM124B, FAM13A, FAM171A1, FAM177B, FAM20C, FAM229B, FARP1, FBN1, FGF16, FKBP14, FLT4, FMNL2, FOLH1, FRAS1, FRG2B, FRG2C, FSTL4, FSTL5, FZD6, GAS1, GAS6, GATA2, GATA3, GBP5, GJC1, GLI2, GNA15, GOLIM4, GPA33, GPR12, GPR173, GPR174, GPR176, GPRIN3, GRAMD4, GRID2IP, GRIN2A, GSAP, GSN, GUSB, H6PD, HBS1L, HDAC11, HES1, HEY2, HHIP, HHIPL1, HMHB1, HMX3, HNMT, HOXB2, HPS4, HPSE, HR, HSH2D, ID1, IFNLR1, IGLL5, IL18, IL21R, IL2RA, IL36A, INPP4B, INSR, IRF8, IRS1, ITGA9, ITM2A, ITPRIPL2, JMY, JPH2, KANK2, KBTBD8, KCNA5, KCNC3, KCNJ16, KCTD12, KDM5B, KIAA1217, KIF13A, KIF7, KLRF2, KRT18, KSR1, L3MBTL4, LCN8, LCT, LHFPL2, LILRA2, LILRA4, LILRB1, LIMA1, LINGO4, LOX, LOXL3, LPAR5, LRFN2, LRRC17, LRRC32, LRRC8D, LTK, LY86, LY9, LYVE1, MAL, MAN1C1, MAP3K19, MAST4, MATK, MCF2L2, MECOM, MID2, MLLT3, MMP14, MMP16, MREG, MS4A1, MSGN1, MSTN, MT1X, MTURN, MUC4, MYBL1, MYO16, MYO18B, MYO1E, MYO7A, MYRIP, NABP1, NDRG4, NEGR1, NET1, NETO1, NFATC4, NHSL3, NINL, NOL4, NOS2, NOTCH3, NPDC1, NPM2, NPTX2, NRG3, NRN1, NRXN3, NTNG1, NUDT1, NXPH3, NYNRIN, OCIAD2, OR13A1, OR2C1, OR7A5, OR7C1, P2RY14, PACSIN1, PACSIN3, PALM, PAPSS2, PBX3, PCBD1, PCDH18, PCOLCE, PCSK6, PDE6B, PDE6G, PDGFA, PDGFRB, PDLIM5, PEBP4, PLA2G2C, PLEKHA8, PLEKHG4B, PMEPA1, POPDC1, POPDC3, PPIC, PPP1R13B, PPP1R14A, PPP1R3G, PRKG1, PRR15, PRR5L, PRSS57, PRUNE2, PSD3, PSG3, PTGER2, PTGFRN, PTPN3, PTPRD, PTPRM, RAB11FIP5, RAB15, RAB27B, RAI1, RAI14, RASAL2, RASSF4, RBFOX2, RBM11, RCAN3, REXO2, RFC2, RHBDF2, RHOD, RIN2, RIPK4, RIPPLY3, RNF220, RPP25, RPS6KA2, RUFY3, S1PR4, SAMD12, SAMSN1, SARDH, SCIMP, SCN3A, SDC2, SEMA6A, SGCE, SH3RF3, SHANK3, SLA2, SLC25A23, SLC35G2, SLC67A1, SLC6A20, SLC8B1, SMAD1, SMO, SNTA1, SNX8, SORT1, SPRY4, ST6GALNAC5, ST7, STAG3, STARD4, STC2, STXBP1, SUMF2, SUN1, SV2B, SYNPO, SYT1, TBC1D2, TCF7, TCL1B, TEC, TENM1, TENM4, TFPI, THSD7A, THSD7B, TMEM100, TMEM106B, TMEM117, TMEM64, TNFRSF13B, TNFRSF21, TNS3, TOMM7, TPBG, TRABD2A, TRH, TRIM46, TRIM47, TRO, TRPM4, TRPM8, TSHZ2, TUBG2, TUSC1, TXLNB, UNC93B1, UQCC2, UTP3, VANGL1, VASH2, VAV2, VOPP1, XKR4, ZBTB46, ZDHHC19, ZMAT1, ZNF101, ZNF185, ZNF823, ZNF831, ZNF862, ZP3, ZSCAN4
Column: BLOOD_BLD-2023-021752-mmc2.xlsx-S9_DGEA_del7-Supplemental_Table_9_Differentially_expressed_genes_between_del7_and_all_other_subcluster

Genes (644): A2M, AASS, ABCC4, ABHD12B, ABHD17C, ACKR3, ACVRL1, ADAM33, ADAMTS17, ADAMTS6, ADM, AFAP1L1, AGAP1, AGAP2, AGAP3, AIF1L, AMOTL2, ANGPTL2, ANGPTL6, APBA2, APBB1, ARC, ARHGAP10, ARHGAP24, ARHGEF11, ARHGEF18, ARL4D, ARNT2, ASAH2B, ASAP3, ATOH8, ATP2A3, ATRNL1, AVPI1, BAG3, BCAM, BCAR3, BGN, BIK, BMP2K, BMP4, BMPR2, BOC, BTNL9, C11orf21, C11orf96, C1QTNF1, C2CD2, CA7, CACHD1, CACNA1D, CACNA1I, CACNG8, CAMK2D, CAMSAP2, CAPN13, CAPN5, CARNS1, CBFA2T3, CBX2, CCDC149, CCL2, CCR2, CCR3, CD180, CD1C, CD200, CD27, CD38, CD70, CDC14B, CDC42BPA, CDC42BPB, CDC42EP4, CDC42EP5, CDH5, CDK5R1, CDKN2C, CDR2L, CECR2, CELSR3, CEP15, CERS4, CHD7, CHKA, CHRNB4, CHST15, CHST3, CLDN12, CLDN7, CLDN9, CLEC12A, CLEC4C, CLEC4M, CLEC9A, CLIP2, CMTM7, CNBD1, CNR2, COBLL1, COL1A1, COL24A1, COL27A1, COL4A2, COL6A1, COL6A2, COL6A3, COLEC12, COLGALT2, COLQ, CORO2B, COX8C, CPED1, CPM, CPS1, CPVL, CR1, CR2, CREB3L1, CRHBP, CRLF2, CRY1, CRYBG3, CTHRC1, CUX2, CXorf58, CYFIP2, CYGB, CYYR1, DAAM2, DAB2, DAB2IP, DACT1, DCBLD1, DCHS1, DDIT4L, DENND2C, DENND5B, DGKH, DIRAS1, DIRAS3, DKK1, DLG2, DNAJB5, DNM3, DOC2A, DOK1, DPEP2, DYNC2H1, DZIP1L, EBI3, EDA, EDARADD, EDNRB, EFCC1, EFHC2, EFNA1, EFNB3, EGR1, EHD4, ELL2, ELOVL2, EMP1, EMP2, ENAM, ENC1, EPHB3, EPHX4, ERBB2, ERBB3, ETV3, ETV5, EVA1C, EVC, EXOC3L1, F2RL2, FAM167B, FAM171A1, FAM171A2, FAM171B, FAM174B, FAM43A, FAM78A, FAT1, FBLN5, FBXW10B, FCGRT, FCHO2, FERMT2, FGD2, FGF17, FGF6, FGFR1, FKBP10, FKBP14, FLT4, FMN1, FMNL2, FMOD, FNBP1, FNBP1L, FNDC5, FRAS1, FSTL5, FZD1, FZD7, GABRD, GADD45B, GALNT14, GALNT8, GAPT, GAS2L3, GBP5, GDPD5, GGT5, GIPC1, GLB1L3, GLI2, GLI3, GLIPR2, GLT8D2, GNB3, GNG11, GNG12, GPA33, GPC6, GPHN, GPR174, GPR176, GPRASP1, GPRC5C, GPSM1, GRID2IP, GRM2, GSTA4, HABP4, HAVCR2, HBEGF, HCK, HGSNAT, HHIP, HHLA2, HNMT, HOMER1, HOMER3, HRH1, HRK, HS6ST2, HSD17B14, HSH2D, HSPA12B, HSPA2, HTRA3, ID1, ID3, IGF2BP2, IGLL1, IGSF22, IGSF3, IL17RE, IL21R, IL2RA, IL36A, IL6ST, INHBB, INO80C, INPP4B, INTU, IQCJ, ITGA10, ITGA2, ITGA3, ITGA6, ITGA9, ITGAM, ITGAV, ITGB5, JDP2, JMY, JPH2, JPH4, KALRN, KANK2, KCNA3, KCNA5, KCNC3, KCNQ5, KCTD12, KHDRBS3, KIAA1671, KIF13A, KIF19, KIF7, KIFC3, KLF11, KLF4, KLF8, KLHL29, KLK1, KLRF2, KRT27, L3MBTL4, LAG3, LAMB1, LAMB2, LAPTM4B, LAT2, LAYN, LCN8, LCT, LDB3, LGALS2, LGI4, LGR6, LHFPL1, LHX6, LIG4, LIMD1, LIMS2, LINGO3, LOXL1, LOXL3, LPIN3, LPL, LRP4, LRRC61, LRRC71, LRRN4CL, LRRTM2, LST1, LY86, LYVE1, MAF, MAGI3, MAN1C1, MAP3K15, MAPK13, MAS1, MATN1, MATN3, MBOAT7, MCAM, MCTP2, MDFI, MDFIC, MDK, MECOM, MERTK, MID2, MMP11, MMP14, MMP17, MN1, MORC4, MPEG1, MPV17L, MPZL1, MRC2, MREG, MS4A4A, MSR1, MT1M, MT1X, MT2A, MTX2, MYCN, MYEF2, MYO18B, MYO1C, MYO1D, MYO1F, MYO1G, MYO3A, MYO7A, MYO7B, MYOF, MYRIP, MYT1, NCF2, NCKAP5, NCMAP, NDST1, NEDD4L, NEGR1, NEO1, NES, NFASC, NHSL2, NINL, NLGN4X, NOL4, NOS2, NPAS2, NPM2, NPNT, NPR3, NPTX1, NPY, NR4A1, NR4A2, NR5A2, NRP1, NRXN2, NTNG1, OPHN1, OR7A5, OR7C1, OSBPL1A, OSMR, P2RY14, PACSIN1, PACSIN3, PAM, PARD6G, PCDH12, PCDH8, PCDHGA11, PCDHGA12, PCDHGB7, PCDHGC3, PCDHGC4, PCDHGC5, PCOLCE, PCSK6, PDE1A, PDGFD, PDK4, PDXK, PEAR1, PHLDB1, PI4K2A, PIP4K2A, PLAC8, PLAG1, PLCH1, PLD1, PLEKHA4, PLOD2, PLVAP, PODXL2, PON3, POPDC1, POU2AF1, PPIC, PPP1R11, PPP1R14A, PRDM1, PRKCA, PRKG2, PROCR, PROS1, PROZ, PRR5L, PTGFRN, PTGR1, PTMS, PTPN14, PTPRD, PTPRF, PTPRG, PWWP2B, PXDC1, RAB15, RAB17, RAB37, RAG2, RAPGEF4, RAPGEF5, RAPSN, RASAL2, RASGRP3, RASIP1, RBFOX2, RCN3, RFX8, RGL1, RHBDF1, RHOJ, RHOV, RILPL1, RIMS3, RIN1, RIN2, RIN3, RNF217, ROBO3, ROBO4, RP1L1, RPS6KA2, S100A13, S100A14, S100A16, S100Z, S1PR4, SALL2, SAMD14, SAPCD2, SCN2A, SDC2, SEC14L1, SEL1L3, SELL, SEMA3F, SEMA5B, SEMA6B, SERTAD1, SETBP1, SGSM1, SH3PXD2B, SHE, SHROOM4, SIGLEC15, SIGLEC6, SIRPB2, SLC22A1, SLC25A27, SLC26A11, SLC41A1, SLC4A8, SLC6A20, SLC9A5, SLCO2B1, SLCO5A1, SMO, SMOX, SMURF1, SNAI1, SNAI2, SNX33, SNX7, SNX8, SORBS1, SPAG6, SPARC, SPHK1, SPIN4, SPINT1, SPR, SPRED1, SPRED2, SPRY4, SPSB1, SPTBN5, SSTR2, ST14, ST18, ST7, STAB1, STAG3, STAP2, STARD13, STC2, STOX2, STXBP1, SUCNR1, SV2B, SV2C, SYDE1, SYT1, SYT9, SYTL1, TAGLN2, TANC1, TBC1D4, TBC1D9, TBX21, TBXAS1, TCEA3, TDRD10, TEAD2, TEAD4, TEC, TFEC, TIAM1, TIMP3, TIPARP, TIPE3, TLE2, TLR4, TM4SF1, TMEM132A, TMEM150C, TMEM204, TMEM231, TMEM71, TMEM86A, TMEM92, TNFRSF10D, TNFRSF11A, TNFRSF18, TNFSF15, TNFSF8, TNXB, TOM1L1, TPBG, TPCN1, TPST1, TRAF5, TRIM47, TRPC1, TSHZ2, TSKU, TSPAN15, TSPAN32, TSPAN8, TSPYL2, TTC23, TUFT1, TYRO3, UACA, UAP1L1, UBTD1, UGT3A2, ULBP2, UMODL1, UNC13B, VANGL2, VASH1, VMO1, VPREB3, WDFY3, WLS, WNT11, WWTR1, XIRP1, XKR3, XKR4, ZBTB46, ZC3H12C, ZCCHC18, ZDHHC14, ZFPM2, ZFYVE9, ZKSCAN7, ZNF205, ZNF219, ZNF382, ZNF385B, ZNF462, ZNF483, ZNF521, ZNF662, ZNF703, ZNF793
Column: BLOOD_BLD-2023-021752-mmc2.xlsx-S10_DGEA_IKZF1-Supplemental_Table_10_Differentially_expressed_genes_between_IKZF1_and_all_other_subcluster

Genes (740): A4GALT, ABCB1, ABCB4, ABCD2, ACE, ACKR2, ACOT11, ACR, ACTRT3, ACVRL1, ADAM22, ADAM33, ADAMTS1, ADAMTS14, ADAMTS3, ADARB2, ADPRH, ADRA2A, AEBP1, AGAP3, AGRN, AIF1L, AK4, AK5, AKAP12, AKR1C1, AKR1C3, ALDH2, ALDH8A1, AMOTL2, ANGPTL6, ANK2, ANKRD28, ANKS6, ANO1, ANPEP, ANTXR2, ANXA1, AP1M2, APBA2, APCDD1, APP, AQP3, ARC, ARG2, ARHGAP10, ARHGAP29, ARHGAP31, ARHGEF3, ARK2C, ARPP21, ASB9, ASPH, ATP1B1, ATP6V0A1, ATP7B, ATP8B4, ATP9A, ATXN1, AVPI1, AXIN2, AXL, B4GALNT1, B4GALT5, BAALC, BACE1, BACH2, BAG3, BATF3, BCAM, BCAS4, BLK, BTNL9, C10orf71, C11orf96, C12orf42, C14orf132, C1QTNF1, CABLES1, CABYR, CACNA1A, CACNA1D, CACNG8, CALCRL, CALHM3, CALML6, CALN1, CAMK2D, CAPN11, CAPSL, CARNS1, CAV2, CCDC112, CCDC149, CCDC170, CCDC182, CCDC81, CCIN, CCNA1, CCR6, CD1A, CD1C, CD209, CD22, CD244, CD248, CD27, CD33, CD34, CD72, CD79A, CD80, CD84, CD9, CDC42BPB, CDC42EP5, CDCP1, CDH5, CDK14, CDKN2A, CDYL2, CEACAM4, CELSR1, CERS4, CHD7, CHML, CHN1, CHRDL1, CHRFAM7A, CHRNA5, CHST13, CIROZ, CLCN1, CLDN7, CLEC10A, CLEC11A, CLEC2L, CLEC5A, CLEC9A, CLIP4, CLTCL1, CNKSR2, CNR2, COBLL1, COL14A1, COL24A1, COL8A2, CORO1C, CORO2A, CPNE8, CR1, CR2, CRB2, CREB3L1, CREG1, CRMP1, CRYBG3, CSF1R, CSF2RA, CSF3R, CSRP3, CTCFL, CTDSPL, CTHRC1, CTSC, CXCL2, CXCR4, CYGB, CYP2S1, CYP8B1, CYSLTR2, CYTH3, CYYR1, DAB2, DAB2IP, DAGLA, DAPK1, DDR2, DEPDC7, DEPTOR, DHRS3, DHRS9, DIRAS1, DLC1, DMPK, DNAH6, DNAJC1, DNAJC12, DOC2A, DOCK1, DOCK5, DOCK9, DPP4, DPYD, DSCAML1, DTX1, DTX4, DUSP15, DUSP3, DUSP5, DZIP1L, E2F2, EBF4, ECEL1, ECM2, EDA, EDARADD, EDNRB, EFNA1, EGF, EHD2, EIF2AK3, ELFN1, ELN, EMID1, EPCAM, EPHA2, EPHB3, EPHB6, ERLN, ESAM, ESR1, EVC, EVC2, EXOC3L1, EXOC3L4, F2RL2, FADS3, FAH, FAM111B, FAM13A, FAM169A, FAM171B, FAM229B, FAT4, FBN1, FCRL1, FCRL2, FFAR1, FGD5, FGF16, FGF6, FGFR3, FHL3, FKBP10, FKBP14, FMN1, FMNL2, FNDC3B, FOCAD, FOXO6, FRG2C, FRRS1, FSTL4, FSTL5, FUT1, FZD6, FZD8, GALNT3, GARNL3, GAS1, GAS2L1, GATA2, GATA3, GCAT, GCNT2, GCSAM, GFI1, GGACT, GJC1, GLI2, GNAZ, GNB3, GNPDA1, GPC6, GPHN, GPR176, GPR55, GPR84, GPRIN1, GPX3, GRID2IP, GRIN2A, GTSF1L, GXYLT2, HDC, HDX, HES1, HEY2, HEYL, HGF, HMHB1, HMX2, HNMT, HOMER3, HOPX, HOXB2, HPGDS, HPS4, HRK, HSD17B14, HVCN1, ICA1, ID1, ID2, IGFBP7, IGLL5, IGSF22, IL12B, IL17RE, IL18, IL1R1, IL6R, IL7R, INPP4B, INPP5J, IRS1, IRX2, ISG20, ISYNA1, ITGA2, ITGA2B, ITGA3, ITIH3, ITM2A, JPH1, JPH4, KALRN, KCNJ16, KCNK3, KCNQ2, KCTD1, KCTD19, KDM5B, KIAA1217, KIF17, KIF1B, KIF26A, KIF7, KIT, KLF12, KLF8, KLHDC8B, KLHL14, KLHL23, KMO, KRT18, KRT8, LAMB1, LAMB2, LAYN, LCA5, LCN8, LCT, LDHAL6B, LDOC1, LEKR1, LEPR, LGALS12, LGR5, LGR6, LHFPL2, LHX6, LIG4, LILRB2, LIMA1, LIMS2, LMCD1, LNP1, LOX, LOXL1, LOXL3, LPAR4, LPAR5, LPL, LPO, LRFN2, LRP12, LRP2BP, LRP4, LRRC14B, LRRC36, LRRC56, LRRN4CL, LSAMP, LTBP1, LY86, LYZ, M1AP, MAL, MAP3K19, MAST4, MB, MCAM, MCF2L2, MCTP1, ME1, MECOM, MED12L, MFAP5, MGAT5B, MGLL, MICAL2, MLF1, MLLT3, MMP15, MMP16, MPO, MPZL2, MPZL3, MRC2, MREG, MS4A1, MS4A6A, MSGN1, MSTN, MTURN, MTUS2, MUC4, MYCBPAP, MYCL, MYEF2, MYO1E, MYO5B, MYO7A, MYO7B, MYOZ3, MYRF, NABP1, NANOS3, NCEH1, NCF1, NCKAP1, NCMAP, NCR3LG1, NDFIP1, NDRG4, NEDD4L, NEIL1, NELL1, NET1, NFE2, NHSL3, NID2, NOG, NOL4, NPDC1, NPNT, NPR3, NPTX1, NPY, NR1I2, NR3C2, NRSN2, NT5DC3, NTF3, NTSR1, NUAK2, NYNRIN, OLFML2A, OLFML2B, OPHN1, OR13A1, OR2B6, OR2C1, OSBPL1A, OSCAR, OSMR, P2RY1, P2RY2, P4HA2, PAM, PAPSS2, PARVB, PASD1, PCBD1, PCBP4, PCDH12, PCDH18, PCDHGC3, PDE1A, PDE6B, PDE9A, PDLIM5, PEAR1, PEG10, PGAP1, PGM5, PGPEP1, PHLDB1, PHYHD1, PITPNM2, PLA2G2C, PLAGL1, PLBD2, PLEK, PLEKHA6, PLEKHG3, PLEKHG4, PLOD2, PLSCR4, PLVAP, PLXNA2, PLXNA3, PLXNA4, PLXNB1, POPDC1, POU2AF1, PPM1H, PPM1J, PRAM1, PRDM8, PRKAR2B, PRKCG, PROM1, PRR23E, PRRT4, PRSS57, PRUNE2, PSAT1, PTGDR, PTGER2, PTGFRN, PTGIS, PTP4A3, PTPN13, PTPN14, PTPN7, PTPRK, PTPRM, PTX3, PVR, PYHIN1, QRSL1, RAB11FIP4, RAB15, RAB31, RAB38, RAB44, RAG1, RALGPS2, RAMP1, RBFOX2, RBM11, RFX8, RGPD3, RGS18, RGS3, RHBDF1, RHOBTB3, RIMS2, RIMS3, RIPPLY3, RNASE1, RNF144A, RNF157, RNFT2, ROBO3, ROBO4, RPH3AL, RUNX2, SACK1G, SAMD11, SAMD14, SAMSN1, SBK1, SCD, SCGB3A1, SCML1, SCML4, SCN2A, SCN9A, SDSL, SEMA5B, SEMA6B, SEMA6C, SGCE, SH2B2, SH2D4B, SH3PXD2B, SH3RF3, SHANK3, SHE, SHISA8, SHROOM4, SIGLEC1, SIGLEC12, SLA2, SLC16A14, SLC16A9, SLC18A2, SLC19A2, SLC1A3, SLC22A4, SLC22A7, SLC2A8, SLC2A9, SLC30A4, SLC35F3, SLC35G2, SLC41A2, SLC45A3, SLC4A3, SLC52A3, SLCO5A1, SMAD1, SMAD6, SMOX, SMPDL3B, SMTNL2, SNAI1, SNTA1, SNTB1, SNX25, SNX7, SOCS3, SORBS1, SOX18, SOX5, SPARC, SPINT1, SPNS2, SPSB4, SSBP3, ST14, ST18, ST7, STAB1, STAR, STARD4, STARD8, STAT4, STEAP1B, STEAP3, STON2, STOX2, STX11, STXBP1, SUCNR1, SULT1C4, SYDE1, SYNC, SYNDIG1, SYT17, SYT9, TAF4B, TANC1, TCL1A, TCL1B, TDRD10, TEAD4, TEK, TENM1, TENM4, TERF2, TES, TESC, TFEC, TFPI, TGFBI, THBD, THEM4, THSD7B, TIPARP, TLE1, TLE3, TLR10, TLR5, TM4SF1, TMEM150B, TMEM150C, TMEM163, TMEM204, TMEM252, TMEM51, TMEM63C, TMEM64, TMEM86A, TMEM92, TMPRSS15, TNFRSF13C, TNFRSF21, TNFSF18, TOM1L1, TPBG, TPCN1, TRABD2A, TREM1, TREM2, TREML1, TRH, TRIM71, TRIQK, TRPM4, TSPAN32, TSPAN5, TSPAN8, TTC23, TTC23L, TTC28, TTN, TUBB6, TUBG2, TUFT1, UAP1, UBTD1, UBXN10, UNC13B, UNC5B, VASH1, VASH2, VCAN, VNN1, VPREB3, VSIG2, VSIG4, VWA1, WLS, WWTR1, ZC3H12C, ZDHHC11B, ZDHHC14, ZFPM2, ZMAT1, ZNF135, ZNF185, ZNF205, ZNF318, ZNF334, ZNF382, ZNF385C, ZNF391, ZNF462, ZNF521, ZNF578, ZNF697, ZNF793, ZNF831, ZNF835, ZNRF1
Column: BLOOD_BLD-2023-021752-mmc2.xlsx-S11_DGEA_CDKN2A_PAX5-Supplemental_Table_11_Differentially_expressed_genes_between_CDKN2A_PAX5_and_all_other_subcluster

Paper: PMC11033585 (part 2 of 2)
